Paper: PMC11350033
Gene lists read by software from the paper's tables and supplementary files (Rummagene). Names were converted to human gene symbols, whatever the organism studied; row order is not kept.

Column: ALZ-20-5492.nxml-TABLE_2-Protein
Genes (9): LEPR, CD160, CLEC4G, FURIN, CXCL10, CXCL9, GLB1, NINJ1, CCN1

Column: ALZ-20-5492-s002.xlsx-Table_S1-Unnamed_1
Genes (6): CCL2, CCL4, FPR2, CCR3, CCL3, PSEN1

Column: ALZ-20-5492-s002.xlsx-Table_S5-Supplementary_Table_S5_List_of_differentially_expressed_plasma_proteins_in_PSEN1-ΔE9_cynomolgus_monkeys
Genes (132): COL9A1, ST6GAL1, CR2, IL1R1, F7, CXCL10, CAMKK1, PFDN2, NTRK2, ADAM15, PAEP, ITGA5, SELP, NCAN, TNFRSF1B, CDH5, VASH1, LAP3, CD83, PCDH1, BCAN, GLB1, LEPR, DAB2, MILR1, NAMPT, ENTPD2, BRK1, CCL3, TNFRSF4, KIR2DL3, CES1, C1QA, IL17A, CCL8, PDCD1LG2, CSF1, CCL4, CD79B, SCARA5, TNFSF14, KLB, CLEC4G, TNFRSF9, KITLG, SELE, IL3RA, WASF1, CCN1, WFIKKN2, YES1, FCRL3, L1CAM, CD160, IL18, PAK4, CCL28, ACE2, PRSS27, VSIG2, JCHAIN, SPINT1, IL4R, LYVE1, DPP6, CBL, HAO1, WWP2, IL17F, EFEMP1, PECAM1, CTSV, CCL23, IL2, PAM, NECTIN2, CDNF, IL1RN, CD27, CNTNAP2, CNTN4, EDA2R, GRAP2, FURIN, TNFSF13, NINJ1, STX16, CD70, RNASE3, YTHDF3, IL12RB1, DPEP2, DLL1, IFNGR2, DPEP1, PTPRF, EPHB4, VCAM1, NGF, TGFBR2, PTPRM, MMP3, PCDH17, CTSC, ALCAM, PEAR1, GZMB, TIMP4, SIGLEC10, SPINK4, SMPD1, AMIGO2, CXCL11, TIE1, PSIP1, TF, CD274, JAM2, IGFBP3, MLN, CDH17, B4GAT1, CXCL9, ICOSLG, CDH1, CLEC10A, FGF19, ERBB2, DNER, ZBTB17, BTN3A2, FABP2
